Gene lists read by software from the paper's tables and supplementary files (Rummagene). Names were converted to human gene symbols, whatever the organism studied; row order is not kept.

Genes (29): ALDOA, AMPD2, ANXA2, APOL2, ASNS, DPP9, EHD2, ERGIC1, FNDC3B, FTL, GYS1, HLA-B, HLA-C, IMPDH1, LAMB2, MYO9B, NEK6, OAS3, PARP14, PLEKHA2, PLOD2, PYGL, RUNX1, SCARB1, SLC16A3, TGFBI, TGM2, TRIM22, UBE2L6
Column: cells-11-00472.nxml--Protein_Name
Caption: based on the CPTAC database [23], which resulted in 57 overlapped proteins (Figure 5A, **Table 1**)  Overlapped protein list in Figure 5A. These 57 proteins are downregulated and ubiquitinated in 786-O-VHL cells and upregulated in ccRCC tumors compared with paired normal adjacent tissue samples in the CPTAC study. The proteins are ranked by fold change (tumor/normal) in the CPTAC studyHMOX1RHBDF2PARP9SMC4DDX60HM13DENND3RNF213NFKB2APAF1RRP1SRMCADSLC39A14HELZ2TBC1D2CNDP2CDK17GFPT1ARHGEF1NAP1L1IPO9MTHFD2ASCC3COL6A2TBC1D2BPPIP5K2GSDMD

Genes (28): APAF1, ARHGEF1, ASCC3, CAD, CDK17, CNDP2, COL6A2, DDX60, DENND3, GFPT1, GSDMD, HELZ2, HM13, HMOX1, IPO9, MTHFD2, NAP1L1, NFKB2, PARP9, PPIP5K2, RHBDF2, RNF213, RRP1, SLC39A14, SMC4, SRM, TBC1D2, TBC1D2B
Column: cells-11-00472.nxml--Protein_Name_1

Paper: PMC8833913
